Paper: PMC5385607
Gene lists read by software from the paper's tables and supplementary files (Rummagene). Names were converted to human gene symbols, whatever the organism studied; row order is not kept.

Column: cr2016150x3.docx-2-Gene_Symbol
Caption: Clinical features and KCP, LOC440040, and LOC440563 mutations in RCC patients  Click here for additional data file
Genes (27): MAN1B1, KCNH5, TTYH1, SC5D, BAIAP2, CERS4, FAT2, DNAH8, SARM1, OPN1LW, KDM4C, MYLK3, AHI1, DBX2, DLC1, ERBB2, EML3, NR4A3, UROC1, RPH3A, SLC34A3, MUC3A, PABPC1, RANBP17, CHRNA7, ERBB4, KCP

Column: cr2016150x3.docx-3-Gene
Caption: Clinical features and KCP, LOC440040, and LOC440563 mutations in RCC patients  Click here for additional data file
Genes (26): KCP, RPH3A, FAT2, SC5D, TTYH1, KCNH5, MAN1B1, KDM4C, SLC34A3, EML3, ERBB2, UROC1, DBX2, CHRNA7, DLC1, SARM1, MUC3A, ERBB4, PABPC1, MYLK3, CERS4, OPN1LW, RANBP17, DNAH8, NR4A3, BAIAP2
